Paper: PMC7418072
Gene lists read by software from the paper's tables and supplementary files (Rummagene). Names were converted to human gene symbols, whatever the organism studied; row order is not kept.

Column: v1.xml-Table_1-Gene
Genes (16): DNM1 RYR3 MAGI2 CHD2 STXBP1 SCN9A SRPX2 SCN8A ALG13 EFHC1 CACNB4 KCNT1 GRIN2D KCNA2 CACNA1H KCNQ2
